Gene lists read by software from the paper's tables and supplementary files (Rummagene). Names were converted to human gene symbols, whatever the organism studied; row order is not kept.

Genes (1583): AAK1 ABCA1 ABCA10 ABCA3 ABCA7 ABCA8 ABCG1 ABHD12 ABHD6 ABHD8 ABI3 ABLIM2 ABR ABT1 ACIN1 ACOT13 ACOX3 ACSS1 ACTB ACTMAP ACYP1 ADAM9 ADCY7 ADD1 ADGB ADGRG5 ADGRG6 ADPRH AFF1 AFG2B AFG3L2 AGTRAP AHCTF1 AHDC1 AIDA AK2 AK3 AKAP7 ALKBH2 ALKBH4 AMPD3 AMZ2 ANAPC1 ANAPC16 ANGEL1 ANGPTL6 ANK3 ANKH ANKHD1-EIF4EBP3 ANKRD11 ANKRD12 ANKRD22 ANKRD44 ANKRD54 ANP32A ANTXR1 ANXA2R ANXA4 AOAH AP2S1 AP3B1 AP3D1 AP3S2 AP5B1 APBA1 APBA3 APBB1IP APCDD1 APEX1 APIP APLF APLP2 APMAP APOBEC2 APOL6 APPL2 ARAP1 ARF6 ARFGEF2 ARHGAP18 ARHGAP20 ARHGAP21 ARHGAP25 ARHGAP30 ARHGAP5 ARHGEF2 ARID1A ARID3A ARID4A ARID5B ARMC2 ARMC5 ARNT ARPC5 ARPC5L ARRB2 ARRDC2 ARSG ASPSCR1 ATAD2 ATF1 ATF3 ATF4 ATF5 ATOSB ATP10D ATP1B1 ATP1B3 ATP6V1F ATP8B4 ATXN1 ATXN2 ATXN7 ATXN7L3 AUP1 AXL AZIN1 AZIN2 B3GNT5 B4GALT1 B4GALT3 BACH2 BAG1 BANF1 BASP1 BATF BATF3 BCAR3 BCAT1 BCDIN3D BCKDK BCL2L2-PABPN1 BCL6 BCL7C BEAN1 BEST1 BET1L BHLHE40 BHLHE41 BIN1 BIN2 BLCAP BLOC1S4 BLTP2 BMF BMI1 BMP2K BNIP3L BOD1 BOLA1 BOLA3 BORCS6 BPHL BRD7 BRK1 BROX BTBD2 BTG1 BTG2 BTN2A1 BTN2A2 BTN3A1 C19orf38 C19orf53 C3 C6orf62 C6orf89 C9orf72 CALM1 CALR CAMK2G CAP1 CAPG CAPZB CARD11 CC2D2A CCAR2 CCDC142 CCDC18 CCDC40 CCDC6 CCDC82 CCDC85B CCL17 CCNB1IP1 CCND1 CCND2 CCNL1 CCNY CCP110 CCR1 CCR5 CD14 CD164 CD274 CD302 CD68 CD72 CD82 CD83 CD84 CDC27 CDC37 CDC37L1 CDC73 CDCA2 CDCP1 CDH23 CDK17 CDK5 CDK5R1 CDK6 CDKAL1 CDKN1A CDKN1C CDKN2D CDPF1 CDS1 CDS2 CDYL CEBPA CEBPB CEBPD CEBPG CECR2 CENPB CENPT CEP170 CEP83 CES2 CFAP57 CFAP61 CFLAR CH25H CHAF1A CHD7 CHD9 CHEK2 CHID1 CHMP5 CHRNB1 CHSY1 CHTOP CIAO1 CIAPIN1 CIITA CIRBP CISH CITED2 CKAP2L CKAP4 CLEC16A CLIP2 CLOCK CLTA CMC2 CMIP CMTM3 CMTM6 CNEP1R1 COMMD8 COMMD9 COPE COPS2 COQ7 COQ9 COTL1 COX17 COX5A CPEB2 CPEB4 CPNE5 CPVL CRAT CREB1 CREB3 CREG1 CREM CRLF3 CRNKL1 CRTC1 CSAD CSF1R CSF2RB CSK CSNK1A1 CSRNP1 CTCF CTNND1 CTR9 CTSZ CTU2 CUL1 CUL2 CUX1 CUX2 CWC15 CX3CL1 CX3CR1 CXCL16 CYB561 CYLD CYP2R1 CYTH3 CYTH4 DAB2 DAGLB DBNL DBP DCAF12 DCP1A DCTN1 DCTN4 DCTN6 DCXR DDA1 DDIT4 DDX49 DDX52 DDX56 DEF6 DEK DENND1C DEXI DGKZ DHRS3 DHX15 DIP2B DISC1 DLG2 DLGAP1 DNAAF11 DNAH7 DNAJA1 DNAJB12 DNASE2 DNER DNM2 DNMT3A DNTTIP2 DOCK8 DOK1 DOLPP1 DOT1L DPEP2 DPF2 DPP9 DPYSL2 DSCAM DUSP1 DUSP12 DUSP2 DUSP5 DUSP6 DYNLT1 E2F3 E2F4 E2F6 E4F1 EBF1 EBNA1BP2 ECHDC3 EEPD1 EFCAB11 EFCAB13 EFHB EGLN1 EGR1 EGR3 EIF1AD EIF2AK1 EIF2B2 EIF2S2 EIF4A3 ELF1 ELF2 ELF4 ELK1 ELK3 ELK4 ELL ELL2 ELMO1 EMC3 EML6 EMP3 ENTPD6 EOMES EPB41L2 EPB41L3 EPS8 ERAL1 ERC2 ERG ERGIC1 ERI1 ERLIN2 ESR1 ESR2 ESRRA ESRRB ETS1 ETS2 ETV1 ETV3 ETV4 ETV5 ETV6 EVI5L EXOC8 EYA3 EZH2 EZR F11R FAAP20 FAHD2A FAM110B FAM114A1 FAM120B FAM133B FAM13A FAM168A FAM20C FAM219B FAM220A FAM222B FAM32A FANCL FARS2 FBXL18 FBXL5 FBXO11 FBXO48 FBXO6 FBXW7 FCER1G FCHSD2 FDPS FEM1A FGD2 FGFR1OP2 FGGY FGR FHAD1 FHIT FIBP FIGNL1 FKBP14 FKBP5 FKRP FLI1 FLVCR2 FMN1 FMNL3 FNBP1L FNDC3B FOLR2 FOS FOSB FOSL1 FOSL2 FOXK1 FOXK2 FOXN3 FOXO1 FOXO3 FOXP1 FOXP2 FRMD4A FRMD4B FRMD8 FRS3 FSCN1 FSD1L FUS FUT8 FZD8 GAB2 GABARAP GABPA GABPB1 GADD45B GADD45G GADD45GIP1 GAK GALK2 GALNS GALNT10 GAS7 GATM GCC2 GCDH GCH1 GCNT2 GDE1 GDI2 GGCT GGCX GIMAP4 GIMAP7 GIMAP8 GLCCI1 GLI2 GLIS3 GLT8D1 GLUL GMCL1 GMEB2 GMNN GNAL GNAS GNG7 GNGT2 GOLGA5 GOLPH3 GORASP1 GOSR1 GPATCH4 GPCPD1 GPNMB GPR108 GPR158 GPX4 GRAMD4 GRB2 GRK4 GRN GRPEL1 GSE1 GTPBP3 HADHA HADHB HAMP HAPSTR1 HARS2 HAUS6 HAUS8 HDAC10 HECA HECTD1 HEG1 HEMK1 HERPUD1 HESX1 HIC2 HIF1A HINFP HIPK3 HIVEP1 HK2 HLA-DRB5 HLF HLX HMBOX1 HMG20B HMGA1 HMGN4 HMGXB3 HNF4G HNRNPK HNRNPR HNRNPUL1 HOMEZ HOXB2 HS3ST1 HS3ST4 HSCB HSF1 HSF2 HSF4 HSP90AA1 HSPA6 HSPA8 HSPB1 HTRA1 HTRA2 HYCC1 HYCC2 ICOSLG ID2 IDUA IER5 IER5L IFI16 IFI6 IFIT1 IFIT5 IFNAR2 IFNGR1 IFNGR2 IFNLR1 IGF1R IGSF21 IGSF6 IGSF8 IK IKBKB IKZF1 IL10 IL10RA IL10RB IL12RB1 IL16 IL1A IL1B IL1RAP IL21R IL4R IL6R IL6ST ING2 INPP5K INPPL1 INTS10 INTS6 IPCEF1 IRAK2 IRF1 IRF2 IRF2BP2 IRF2BPL IRF3 IRF4 IRF5 IRF7 IRF8 IRS2 ITGAM ITGAX ITGB2 ITGB7 ITM2B ITPKC ITPR2 JAG1 JAK2 JARID2 JAZF1 JDP2 JRKL JTB JUN JUNB JUND KAT5 KAT8 KCNH1 KCNIP2 KCNJ2 KCNMA1 KCNQ3 KCTD12 KCTD9 KDM4B KDM4C KDM8 KHDRBS1 KIAA0232 KIAA0319L KICS2 KIF16B KIF26B KIN KLF13 KLF16 KLF2 KLF3 KLF4 KLF6 KLF9 KLHL24 KLHL5 KLHL6 KLHL8 KMT2C KPNA6 KRI1 KXD1 L3MBTL3 LACTB LAIR1 LAMTOR5 LAP3 LCMT1 LDLRAD4 LEF1 LENG1 LEPR LEPROTL1 LGMN LHFPL2 LIAT1 LIMS1 LIPA LLGL2 LMBRD2 LMO2 LMX1B LONP2 LOXL3 LPAR6 LPCAT1 LPCAT2 LPIN2 LPL LPP LPXN LRCH1 LRIG1 LRRC25 LRRC28 LRRC37A3 LRRC4 LRRC74A LRSAM1 LSM4 LY86 LYRM4 LYSMD4 LYVE1 MAD2L2 MAF MAFF MAFG MAFK MAGEF1 MAML2 MAML3 MANF MAP1S MAP3K6 MAP3K8 MAP4K4 MAPK11 MAPKAPK3 MAT2A MAX MBNL1 MBOAT7 MCM5 MCOLN1 MCUR1 MED11 MED13L MED19 MEF2A MEF2C MEF2D MEIS1 MEIS3 MEOX1 MERTK METTL22 METTL2B METTL4 METTL9 MFNG MFSD2A MGA MGRN1 MGST2 MIA3 MINK1 MITF MKNK2 MLH3 MLLT3 MLX MLXIPL MNDA MNT MOB3A MOB3B MPDU1 MPI MPV17L2 MPZL1 MR1 MRFAP1L1 MRPL18 MRPL23 MRPL3 MRPL34 MRPL54 MRPS10 MSH6 MTCH1 MTF1 MTFR1L MTHFD2 MTMR12 MTMR2 MTMR4 MTSS1 MTURN MTUS2 MVB12B MVD MXI1 MXRA7 MYBL1 MYC MYCBP2 MYH9 MYL12A MYL12B MYLIP MYO10 MYO15B MYO1F MYO9B MZF1 N4BP1 N4BP2 NAA15 NAA20 NAA40 NADK2 NANS NAPB NAPG NARS2 NAV1 NAV2 NBL1 NBPF1 NCBP1 NCDN NCOA3 NCOR2 NDUFA2 NDUFB3 NDUFB4 NDUFC1 NDUFS2 NDUFV1 NEDD9 NEIL2 NEK6 NEK7 NELFA NELFCD NEUROD2 NFATC2 NFATC3 NFE2L2 NFIA NFIC NFIL3 NFIX NFKB1 NFKB2 NFKBIA NFRKB NFYA NFYB NICN1 NIF3L1 NIN NIPAL3 NIPBL NKD1 NKIRAS1 NKX6-2 NLGN2 NNAT NOD2 NOL7 NOP14 NPAS1 NPC1 NPTX1 NQO2 NR1D2 NR1H2 NR2C2 NR2F1 NR3C1 NR3C2 NR4A1 NR4A2 NRF1 NRL NRXN2 NSMCE1 NSMCE2 NSUN2 NUAK1 NUDCD3 NUDT3 NUFIP2 NUTF2 OARD1 OAZ2 OLIG1 ORC2 OSBPL3 OSGEP OTULIN P2RX4 P2RX7 P2RY11 P3H2 PACS1 PADI2 PAFAH2 PALD1 PAPLN PARL PARP11 PARP2 PAXBP1 PBX1 PBX2 PBX3 PCNA PCSK5 PDCD1LG2 PDCL3 PDE2A PDE3B PDE4B PDHX PDS5A PDXK PEA15 PELI1 PELP1 PER1 PEX1 PEX13 PFKFB3 PFKL PGM2 PGP PGPEP1 PHF11 PHF12 PHF20 PHF23 PIAS1 PIGN PIGO PIGV PIK3AP1 PIK3C2B PIK3R1 PIK3R6 PIKFYVE PIM1 PIP5K1B PKDCC PKN2 PKNOX1 PKNOX2 PLA2G15 PLA2G4C PLA2R1 PLAG1 PLCB2 PLCG2 PLD2 PLEKHA1 PLEKHA2 PLEKHA8 PLEKHG2 PLEKHH2 PLEKHJ1 PLEKHM3 PLEKHO1 PLGRKT PLIN2 PLIN3 PLIN5 PLOD1 PLVAP PLXNA2 PLXNB2 PLXNC1 PNP PNPLA6 POC1B POFUT2 POLA2 POLB POLN POLR1A POLR2C POLR2E POLR2F POLR3B POLR3E POU2F1 POU2F2 POU5F1 POU6F1 POU6F2 PPARA PPARG PPIL1 PPIL3 PPOX PPP1R15B PPP1R3C PPP1R3E PPP2R2A PPP2R5D PPP4R1 PPP6R2 PPT1 PRAM1 PRDM1 PRELID3A PREX1 PRKCA PRKCB PRKCD PRMT2IP PROCA1 PROX1 PROX2 PRP4K PRPF38B PRTFDC1 PSAP PSMA1 PSMA3 PSMB4 PSMB6 PSMC3 PSMC4 PSMD11 PSMG3 PSMG4 PSRC1 PTAFR PTCD3 PTEN PTGER4 PTMA PTPN1 PTPRC PTPRJ PUM3 PUS10 PXDC1 PYGB QKI QNG1 QTMAN QTRT1 R3HCC1 RAB12 RAB13 RAB29 RAB31 RAB32 RAB33B RAB34 RAB5A RAB7A RAC1 RAC2 RAC3 RAD23A RAD51B RALBP1 RALGAPA2 RANBP10 RANBP2 RANBP9 RAP2B RAPGEF1 RARA RASAL2 RASSF3 RBM15B RBM17 RBM22 RBM39 RBM47 RBM48 RBPJ RCBTB1 RCBTB2 RCC2 RCL1 RCSD1 REL RELA RELB RELL1 REST REV3L REXO1 RFT1 RFX2 RFX3 RFX5 RGL1 RGS1 RGS12 RGS16 RHBDD1 RHBDF2 RHOA RHOH RHOU RIC8A RICTOR RILP RIN2 RIN3 RIOK1 RLF RMI1 RNASE1 RNASE6 RNASEH2C RNASEL RNF139 RNF141 RNF166 RNF19B RNF215 RNF216 RNF38 RNF4 RNFT2 RNLS ROMO1 RORA RORB RPL10A RPL12 RPL13 RPL15 RPL18 RPL23A RPL35 RPL4 RPN1 RPP14 RPS10-NUDT3 RPS27 RPS6KA4 RPS6KB1 RRAGA RRBP1 RREB1 RRP1 RSPH3 RTN4 RUNDC3A RUNX1 RUNX2 RUNX3 RUSC2 RWDD4 RXRA RXRB S100A11 S100A13 SALL1 SAMD4A SARAF SBF2 SBNO2 SC5D SCAF11 SCAMP1 SCAMP2 SCAMP4 SCARB2 SCARF1 SCFD1 SCIN SCRN2 SDCBP SDCCAG8 SEC14L1 SEH1L SEMA6B SERINC5 SERPINB1 SERPINB6 SERPINB9 SERTAD2 SESN1 SESN3 SF3A2 SF3B2 SF3B4 SFMBT2 SGK1 SGMS1 SGTA SH2B3 SH2D3A SH3BP2 SH3GL1 SH3TC1 SHF SHOX SHPRH SHQ1 SIK3 SIPA1 SIRAL2 SIRPA SIRT5 SKI SKIL SKP2 SLAMF6 SLC11A2 SLC12A4 SLC16A13 SLC17A7 SLC1A2 SLC1A3 SLC1A5 SLC22A23 SLC23A2 SLC25A23 SLC25A39 SLC25A45 SLC27A1 SLC29A3 SLC2A8 SLC2A9 SLC38A1 SLC38A2 SLC38A9 SLC39A1 SLC39A13 SLC43A2 SLC44A1 SLC4A7 SLC75A1 SLC7A1 SLC7A5 SLC7A6 SLC7A8 SLC9A9 SLIT2 SMAD2 SMAD3 SMAD4 SMAD6 SMAP2 SMARCAL1 SMC1B SMCHD1 SMG6 SMG7 SMIM13 SMIM14 SMIM15 SMIM20 SMOX SMU1 SMURF2 SNAPC5 SNRNP200 SNRNP48 SNRPA SNRPB SNRPB2 SNX29 SNX8 SOAT1 SORBS3 SORL1 SORT1 SOX12 SOX13 SOX4 SP1 SP100 SP110 SP140 SP140L SP2 SP3 SP4 SPATA24 SPATA6L SPATS2L SPCS1 SPG7 SPHK2 SPI1 SPNS3 SPOPL SPP1 SPPL2A SPRED1 SPRTN SPRY2 SQLE SRD5A1 SREBF1 SREBF2 SRF SRGAP1 SRGAP3 SRP14 SRRM1 SSBP4 SSPN ST3GAL1 ST3GAL5 ST6GAL1 STAMBP STAMBPL1 STARD13 STARD7 STAT1 STAT2 STAT3 STIL STIM2 STIP1 STK17A STK17B STK24 STK35 STK38L STMN1 STPG1 STRAP STRN4 STT3B STX4 STX5 SUPT3H SWAP70 SWT1 SYCP2L SYNDIG1 SYT17 SYTL3 TAB2 TACC1 TACO1 TADA2B TAGAP TAL1 TANC2 TBC1D1 TBC1D14 TBC1D16 TBC1D7 TBC1D9 TBL1XR1 TBX19 TBX21 TCF12 TCF3 TCF4 TCF7L1 TCF7L2 TCP1 TCTA TDP1 TDP2 TEAD1 TEC TEF TEP1 TET3 TFAM TFAP4 TFCP2 TFDP1 TFE3 TFEB TFEC TFRC TGFBR2 TGIF1 THADA THBD THEMIS2 THNSL1 THOC7 THOP1 TIAM1 TICAM1 TIMM13 TIMM22 TIMMDC1 TK2 TKT TLE3 TLN1 TLN2 TLR1 TLR10 TM2D1 TM2D2 TMBIM6 TMC4 TMC5 TMCC1 TMCO6 TMED1 TMED10 TMED5 TMEM102 TMEM107 TMEM126B TMEM127 TMEM14C TMEM154 TMEM156 TMEM170B TMEM175 TMEM242 TMEM39A TMEM44 TMEM51 TMEM65 TMEM87B TMPRSS4 TMUB2 TNFAIP3 TNFRSF10D TNFRSF1B TNFRSF21 TNFSF8 TNRC18 TNS3 TOMM20 TOMM40L TOPORS TOR3A TP53 TP53I11 TP63 TPM1 TPRG1 TRAF4 TRAPPC11 TRAPPC2L TREM2 TRIM21 TRIM22 TRIM5 TRIO TRIP10 TRIT1 TRMT1L TRPM7 TSEN2 TSEN34 TSG101 TSSC4 TSTD2 TTC21A TTC23 TTC28 TTC31 TTC8 TUBB2A TUBD1 TUBGCP6 TWSG1 TXLNB TXNL1 U2AF1 UBA52 UBALD1 UBAP1 UBE2E1 UBE2K UBE2L6 UBE2Q1 UBIAD1 UBL3 UBTF UCHL5 UGDH UHRF1 UHRF2 ULK4 UMPS UNG UPF1 UPP1 UQCRC2 USF1 USF2 USP4 USP42 USP6NL UVRAG VAMP4 VAPA VASH1 VAV1 VDAC3 VDR VEGFA VENTX VHL VLDLR VMO1 VPS45 VPS54 VRK2 VTA1 WASF2 WBP2 WDFY3 WDR1 WDR18 WDR20 WDR5 WDR54 WDR55 WDR7 WDR70 WDR73 WDR74 WNK1 WNT5A WRNIP1 WWC2 XBP1 XKR8 XYLT1 YEATS2 YIPF2 YWHAE YY1 ZBED11 ZBTB18 ZBTB33 ZBTB35 ZBTB7A ZBTB7B ZCCHC4 ZDHHC5 ZDHHC7 ZEB1 ZEB2 ZFHX3 ZFP36L1 ZFP36L2 ZFPM1 ZFYVE16 ZFYVE26 ZHX2 ZIC1 ZMAT2 ZMYND15 ZNF143 ZNF195 ZNF24 ZNF263 ZNF282 ZNF337 ZNF354C ZNF384 ZNF438 ZNF496 ZNF518B ZNF546 ZNF688 ZNF689 ZNF703 ZNF710 ZNF740 ZNF77 ZNF775 ZNF778 ZNF79 ZNF843 ZNRF2 ZSWIM4 ZWILCH
Column: pcbi.1010287.s008.xlsx-Mic-Gene

Genes (1262): AAK1 AASDHPPT ABCA1 ABCB10 ABCG1 ABHD12 ABHD17B ABHD6 ACSS1 ACTB ACYP2 ADCK1 ADD1 ADHFE1 ADIPOR2 ADORA1 AEN AFAP1 AFF1 AFG2B AGAP1 AGPAT3 AGPAT4 AHR AHSA1 AK5 AKAP10 AKAP12 AKAP6 AKR1D1 ALDH3A2 AMBRA1 AMD1 ANAPC16 ANGPTL2 ANK3 ANKDD1A ANKH ANKRD11 ANKRD12 ANKRD28 ANKRD36 ANKRD44 ANLN ANP32A AP3S2 APBB1 APBB2 APCDD1 APH1B APMAP APP APPBP2 APTX AR ARAP2 ARFGEF3 ARHGAP1 ARHGAP21 ARHGAP5 ARHGEF10 ARHGEF3 ARID2 ARIH2 ARL2BP ARL6IP5 ARMC3 ARMC9 ARNT ARPC1A ARPC5 ARPP21 ARRDC2 ASCL1 ASPA ATF4 ATG13 ATL1 ATL3 ATOH8 ATOSB ATP11B ATP1A1 ATP1B1 ATP1B3 ATP6V0B ATP6V1D ATP8A1 ATP9B ATXN1 ATXN10 ATXN7L3 B3GNT9 B4GALT2 B4GALT5 B9D1 BACH2 BAMBI BATF BATF3 BAZ1A BCAN BCAR1 BCO2 BEST1 BET1L BHLHE22 BHLHE40 BHLHE41 BIN1 BIRC2 BLZF1 BMI1 BMP6 BNIP1 BOD1 BOLA3 BPHL BRD7 BRINP1 BRIX1 BTBD3 BUB3 BUD13 C11orf71 C19orf12 C1orf198 C22orf23 C6orf89 C9orf50 C9orf85 CA2 CADM2 CALD1 CALM1 CAMK2D CAPG CAPZA1 CATSPERG CBFB CBR1 CBX2 CBX4 CBX8 CCDC148 CCDC15 CCDC24 CCDC82 CCDC88A CD200 CD47 CD82 CDC14B CDC20 CDC42BPA CDC42BPB CDC42EP2 CDH1 CDH11 CDH20 CDH23 CDH8 CDK18 CDK19 CDK6 CDKN1A CDKN1B CDKN2D CDS2 CDYL CEBPA CEBPB CEBPD CEBPG CECR2 CENPB CENPM CENPO CEP57 CEP78 CERS5 CHD7 CHST11 CHTOP CIB2 CINP CLASRP CLDN11 CLHC1 CLIC4 CLOCK CLPX CLRN2 CLTA CNOT2 CNTFR CNTNAP4 COA4 COBL COG1 COG2 COLGALT2 COMMD9 CORO1C CPEB2 CPEB4 CPNE2 CPOX CPSF3 CPVL CRB1 CREB1 CREB3 CREB3L1 CREB3L2 CREB5 CRTAM CSGALNACT1 CSRP1 CSTPP1 CTBP2 CTCF CTCFL CTIF CTNNA1 CTNND2 CTTNBP2 CUX1 CUX2 CWC15 CXXC5 CYB5R2 CYLD DAAM2 DAB2IP DAPK2 DBP DCAF16 DDX47 DDX54 DENND5A DEPTOR DGUOK DHX15 DHX30 DIMT1 DIP2B DIP2C DIRAS1 DLG2 DNAAF9 DNAJB5 DNAJC1 DNAJC21 DNAJC22 DNAJC6 DNM3 DOCK4 DOCK5 DPCD DPF2 DPF3 DPT DPYSL2 DPYSL3 DRC3 DSCAM DSCAML1 DST DTHD1 DTNA DTNBP1 DUSP1 DUSP10 DUSP16 DUSP7 DUXA E2F1 E2F3 E2F4 E2F6 EAF1 EBF1 EDIL3 EDRF1 EEIG1 EFCAB5 EFHB EGR1 EGR3 EGR4 EHBP1 EHF EIF2S1 ELF1 ELF3 ELF4 ELF5 ELK1 ELK3 ELK4 ELMO1 ELOVL1 ELOVL5 EML6 EMX1 EMX2 EN2 ENDOD1 ENOSF1 ENOX1 ENSA EPM2AIP1 EPN2 ERAP2 ERBB4 ERG ESR1 ESR2 ESRRA ESRRB ETS1 ETV1 ETV2 ETV3 ETV4 ETV5 ETV6 EVI2A FA2H FAHD2A FAHD2B FAM107B FAM120A FAM120AOS FAM124A FAM13B FAM13C FAM168A FAM171A1 FAM20C FAM222A FAM76B FAN1 FANCL FARS2 FBXL18 FBXL22 FBXL7 FBXL8 FBXO10 FBXO32 FCHSD2 FGF1 FGFR2 FGFRL1 FGL1 FGR FJX1 FKBP14 FLI1 FLNB FLYWCH1 FMNL2 FNTA FNTB FOS FOSB FOSL2 FOXB1 FOXG1 FOXK1 FOXK2 FOXN2 FOXN3 FOXO1 FOXO3 FOXO4 FOXO6 FOXP1 FOXP2 FOXP3 FREM2 FRMD4B FRMD5 FRMD8 FRS2 FRYL FSCN1 FTCDNL1 FTH1 FUT8 FYN GAB2 GABPA GADD45B GARNL3 GAS7 GATA1 GATA3 GATA6 GCM1 GCM2 GDNF GFOD1 GLI2 GLIS1 GLIS2 GLIS3 GLTP GLUL GMEB2 GNAO1 GNAQ GNE GNG7 GOLGA7 GOLPH3 GON4L GPC1 GPR19 GPR37 GPR37L1 GPRC5B GPSM2 GRB10 GRHL1 GRHL2 GRIA2 GRIA4 GRIK3 GTF2IRD1 GTF3C6 HAPLN2 HARBI1 HBEGF HDAC4 HEPACAM HES6 HES7 HESX1 HEY1 HEY2 HIC2 HIF1A HINFP HIPK2 HIPK3 HIVEP1 HIVEP2 HLF HMBOX1 HMG20B HMGXB3 HNF1A HNF1B HNF4A HNF4G HNRNPA0 HNRNPD HOMEZ HOOK3 HS3ST5 HSF1 HSF2 HSF4 HSPA2 ICOSLG ID4 IER5L IFIT1 IFIT3 IFIT5 IFNGR1 IFNLR1 IGSF8 IL12A INSM1 INSR INTS6 IP6K2 IPO9 IQCK IQSEC1 IRF1 IRF2 IRF2BP2 IRF3 IRF4 IRF5 IRF7 ISG20L2 ITGB1BP1 ITGB5 ITPKB JAG1 JARID2 JDP2 JRKL JUN JUNB JUND KANK1 KAT2B KBTBD11 KBTBD3 KCNA2 KCNH1 KCNH8 KCNJ10 KCNJ11 KCNJ9 KCNK6 KCNMA1 KCNMB4 KCTD8 KDM4D KHDRBS3 KIAA0232 KIAA0319L KIF13A KIF13B KIF17 KIF1B KIF24 KIF2A KIF6 KIRREL3 KLF13 KLF16 KLF3 KLF5 KLF6 KLF7 KLF9 KLHL32 KMT2E KNOP1 KRI1 L2HGDH L3MBTL4 LAP3 LDHD LDLRAD3 LDLRAD4 LDLRAP1 LEF1 LEKR1 LGR5 LHPP LHX2 LHX6 LIFR LIMCH1 LIPA LITAF LIX1 LMBRD2 LMF1 LMX1A LMX1B LPAR1 LRP4 LRRC45 LRRC4C LRRFIP2 LRRTM2 LSAMP LSM7 LSM8 LTBP1 LYRM4 LZIC MAF MAFF MAFG MAFK MAGI1 MAML2 MAN1C1 MAP3K1 MAP3K4 MAP4 MAP4K5 MAP6D1 MAP7D1 MAPRE2 MARK2 MATCAP2 MAX MBP MCCC1 MCMBP MDH1 MED28 MEF2A MEF2C MEF2D MEGF9 MEIOB MEIS1 MEIS2 MEIS3 MELK MEOX1 MEOX2 METTL25B METTL6 MGA MITF MKLN1 MLH1 MLLT3 MLX MLXIPL MNT MNX1 MOB3B MOBP MOV10 MPG MRFAP1L1 MRPL48 MRPS28 MSANTD4 MSI1 MSL1 MSL2 MSX1 MT1A MT1E MT1M MT3 MTAP MTCL1 MTF1 MTIF2 MTMR10 MTMR2 MTNAP1 MTURN MTUS1 MVB12B MXD4 MXI1 MYB MYBL1 MYBL2 MYCN MYL12A MYL12B MYLIP MYO5A MYRIP MZF1 NACC1 NADK NAPG NAPSA NAV1 NAV2 NBN NCAM1 NCAPG NCDN NCOR2 NDUFAF4 NEIL2 NEK8 NEK9 NENF NES NEUROD2 NFASC NFATC2 NFATC3 NFE2L2 NFIA NFIB NFIC NFIL3 NFIX NFKB1 NFKB2 NFYA NFYB NHLH1 NHLH2 NHLRC1 NINJ2 NINL NIPBL NKD1 NKTR NKX2-2 NKX6-2 NME5 NME7 NMNAT1 NMRK1 NOTO NPAS3 NQO2 NR1H2 NR1H4 NR2C2 NR2F1 NR2F2 NR3C1 NR3C2 NR4A1 NR4A2 NRDE2 NRF1 NRL NRN1L NT5DC1 NT5DC2 NTM NUAK1 NUAK2 NUDT2 NUFIP2 NUP133 NUP160 NUP205 NXF1 NYAP1 OAZ2 OCIAD1 OLFM2 OLIG1 OLIG2 ONECUT1 ONECUT2 OPALIN OSTF1 OTUB1 P2RX7 PAAF1 PALS1 PAX3 PAX5 PAX7 PBX1 PBX2 PBX3 PCDH1 PCDH12 PCDH7 PCDH9 PCF11 PCM1 PCNA PCSK7 PDCD4 PDCL PDE1C PDE4B PDGFRL PDS5A PDZD2 PET117 PEX1 PEX5L PFKFB2 PFN2 PGAP1 PHC2 PHLDA3 PHLDB1 PHLPP1 PHYHD1 PHYHIPL PIEZO2 PIGM PIGN PIGO PIK3C2B PIP4K2A PKNOX1 PKNOX2 PKP4 PLAG1 PLEKHA8 PLEKHB1 PLEKHG1 PLEKHG3 PLEKHJ1 PLGRKT PLLP PLPP3 PLPP4 PLXDC2 PMP22 PNMA1 POC1A PODXL POLL POLN POLR2F POU2F1 POU2F2 POU3F1 POU3F2 POU3F3 POU5F1 POU6F1 POU6F2 PPA1 PPARA PPARG PPFIBP2 PPP1R15B PPP2R2A PPP2R2C PPP2R5C PPP4R1 PRDM1 PRELID3A PREX1 PRIMA1 PRKACA PRKACB PRKCQ PROM1 PROX1 PRPF38B PRR5L PRRX1 PRTFDC1 PRUNE2 PSAP PSD3 PSKH1 PSMB2 PSMD5 PSME4 PSMG2 PSMG4 PSRC1 PTK2 PTMA PTPRA PTPRD PTPRJ PTPRK PTRHD1 PTS PXK PYROXD1 QDPR QKI RAB11FIP4 RAB30 RAB31 RAB40B RAB5A RAB6A RABGAP1L RAD1 RAD52 RAI1 RAI14 RALGAPA2 RALGDS RALGPS1 RAPGEF5 RARA RASGEF1B RASGRF2 RASSF4 RBM48 RBP7 RBPJ RCAN2 RCN2 REL RELA RELB RERE REST REV3L REXO2 RFFL RFX2 RFX3 RFX4 RFX5 RGL1 RHBDF1 RHOB RHOC RHOU RIC8A RICTOR RIN2 RINT1 RITA1 RLF RNF14 RNF170 RNF214 RNF215 RNF38 RNF8 ROBO1 ROBO3 RORA RORB RORC RPL23A RPL29 RPL30 RPLP0 RPP14 RPRD2 RPS27A RPTOR RRBP1 RREB1 RSPRY1 RTN3 RTN4 RUNX1 RUNX2 RUSC2 RXRA RXRB RXRG S100A13 SALL1 SAMD13 SAMD4A SAMD5 SASH1 SATB2 SCAF11 SCAP SCRT1 SEC22C SEMA4C SEMA5A SEMA6A SERINC2 SERPINB1 SERPINB6 SF3A2 SFMBT2 SGK1 SGK3 SGTA SH2D6 SH3BP4 SH3BP5 SH3PXD2B SH3RF1 SHISA4 SHOX SHTN1 SIK2 SIK3 SIPA1L3 SIRPA SKIL SKP2 SLAIN1 SLBP SLC12A2 SLC17A6 SLC1A3 SLC1A4 SLC22A23 SLC24A2 SLC25A10 SLC25A13 SLC25A18 SLC25A45 SLC26A2 SLC2A1 SLC2A8 SLC2A9 SLC35H1 SLC3A2 SLC44A1 SLC6A1 SLC6A9 SLC9A8 SLC9B1 SLCO3A1 SMAD2 SMAD3 SMAD4 SMAD7 SMARCC1 SMG7 SMIM10L1 SMIM14 SMIM15 SMIM20 SNAI1 SNX1 SNX22 SNX9 SORCS2 SORT1 SOX10 SOX13 SOX15 SOX2 SOX21 SOX4 SOX8 SOX9 SP1 SP2 SP3 SP4 SPATA22 SPATS2 SPECC1 SPEN SPG11 SPG7 SPI1 SPIC SPIRE1 SPOCK3 SPON1 SPP1 SPPL2B SPRED1 SPSB1 SPTBN1 SPTLC2 SREBF1 SREBF2 SREK1 SRF SRPK2 SRRM1 SS18L2 SSBP3 SSH2 SSPN SSR3 SSTR2 ST3GAL6 ST7L STAG1 STAT1 STAT2 STAT3 STIM2 STIP1 STK35 STX5 STX7 SUDS3 SWAP70 SYNJ2 SYNM SYPL1 SYT11 TADA2B TAF5L TAF6L TALDO1 TANC2 TAOK1 TAOK3 TAX1BP1 TBC1D14 TBCA TBL1XR1 TBPL1 TBX1 TBX15 TBX19 TBX20 TBX21 TBX5 TBXAS1 TCF3 TCF4 TCF7L1 TCF7L2 TEAD1 TEAD2 TEAD3 TEAD4 TECPR2 TEF TEKT3 TF TFAP2A TFAP2E TFAP4 TFCP2 TFDP1 TFE3 TFEB TFEC TGIF1 THADA THAP1 THEMIS THOC1 THOP1 THTPA TIAM1 TIGD3 TIGD6 TIMM44 TIPARP TLR1 TLR10 TMC7 TMCC2 TMED10 TMEM144 TMEM161B TMEM170B TMEM179B TMEM200C TMEM223 TMEM242 TMEM41B TMEM9B TMPO TMTC2 TNFRSF21 TNIK TNK2 TNKS TNRC6C TOB1 TOM1L2 TOX3 TP53 TP63 TP73 TPD52 TRADD TRAF4 TRAPPC12 TRAPPC3 TRAPPC5 TRIM62 TRIT1 TRMT1 TROAP TRPC4AP TSC22D1 TSC22D4 TSEN15 TSPAN15 TSPAN5 TSPAN8 TTC14 TTC7A TTLL7 TUBB2A TUBB2B TWSG1 TXNDC5 TYMS TYSND1 UBA3 UBE2D2 UBE2D3 UBE2E2 UBE2K UBE2R2 UBE4B UBTF UCHL1 UGDH UHRF2 UNC5C UQCC5 URB2 USF1 USF2 UVRAG VAPA VAX1 VAX2 VCF1 VCP VCPIP1 VDR VGLL4 VIPAS39 VRK2 VSTM2B VSX1 VSX2 VWC2L WDFY2 WDFY3 WDPCP WDR74 WDR87 WDR91 WNK1 WRNIP1 WSCD1 WWP2 XBP1 XYLT1 YIF1B YIPF1 YKT6 YOD1 YY1 ZBED11 ZBTB16 ZBTB18 ZBTB2 ZBTB20 ZBTB33 ZBTB41 ZBTB47 ZBTB5 ZBTB7A ZBTB7B ZBTB7C ZC3H4 ZCCHC2 ZCCHC24 ZDHHC14 ZEB1 ZEB2 ZFAND3 ZFP36L1 ZFP36L2 ZHX2 ZIC1 ZIC4 ZNF143 ZNF24 ZNF263 ZNF277 ZNF281 ZNF282 ZNF337 ZNF354C ZNF367 ZNF384 ZNF408 ZNF462 ZNF532 ZNF608 ZNF687 ZNF740 ZNF785 ZNF79 ZPR1 ZSCAN30 ZSWIM5 ZSWIM6
Column: pcbi.1010287.s008.xlsx-Oli-Gene

Genes (200): ARNT ATF4 BACH2 BATF BATF3 BHLHE40 BHLHE41 CEBPA CEBPB CEBPD CEBPG CENPB CLOCK CREB1 CTCF CUX1 CUX2 E2F3 E2F4 E2F6 EBF1 EGR1 EGR3 ELF1 ELF4 ELK1 ELK3 ELK4 EOMES ERG ESR1 ESR2 ESRRA ESRRB ETS1 ETV1 ETV3 ETV4 ETV5 ETV6 FLI1 FOS FOSL2 FOXK1 FOXK2 FOXO3 FOXP1 FOXP2 GABPA GLI2 GLIS3 GMEB2 HESX1 HIC2 HIF1A HINFP HLF HMBOX1 HNF4G HSF1 HSF2 HSF4 IRF1 IRF2 IRF3 IRF4 IRF5 IRF7 IRF8 JDP2 JUN JUNB JUND KLF13 KLF16 KLF4 KLF9 LEF1 LMX1B MAF MAFF MAFG MAFK MAX MEF2A MEF2C MEF2D MEIS1 MEIS3 MEOX1 MGA MITF MLX MLXIPL MNT MTF1 MXI1 MYBL1 MYC MZF1 NFATC2 NFATC3 NFE2L2 NFIA NFIC NFIL3 NFIX NFKB1 NFKB2 NFYA NFYB NR1H2 NR2C2 NR3C1 NR3C2 NR4A2 NRF1 NRL OLIG1 PBX1 PBX2 PBX3 PKNOX1 PLAG1 POU2F1 POU2F2 POU5F1 POU6F1 POU6F2 PPARA PPARG PRDM1 PROX1 RBPJ REL RELA RELB REST RFX2 RFX3 RFX5 RORA RORB RREB1 RUNX1 RUNX2 RUNX3 RXRA RXRB SMAD2 SMAD3 SMAD4 SOX4 SP1 SP2 SP3 SP4 SPI1 SREBF1 SREBF2 SRF STAT1 STAT2 STAT3 TAL1 TBX19 TBX21 TCF3 TCF4 TCF7L1 TCF7L2 TEAD1 TEF TF TFAP4 TFCP2 TFDP1 TFE3 TFEB TFEC TGIF1 TP53 USF1 USF2 VENTX XBP1 YY1 ZBTB18 ZBTB33 ZBTB7A ZBTB7B ZEB1 ZIC1 ZNF143 ZNF24 ZNF263 ZNF282 ZNF354C ZNF384 ZNF740
Column: pcbi.1010287.s009.xlsx-Sheet1-Data_S9_Feature_importance_scores_of_TFs_sorted_in_descending_order_in_the_microglia_AD_ML_model
Caption: model; Fig 6D, indicating their prominent role in regulation of gene expression in AD (**S9 Data**)  Feature importance scores of TFs in microglia AD network.(XLSX)  Click here for additional data file

Paper: PMC9333448 (part 2 of 2)
